Source: Rummagene, which extracts columns of genes from supplementary tables. Genes are given as human symbols even where the study used another organism, and not in the table's order.

Genes (36): IL1A, IL18, WNT7B, CCL20, IL1B, DKK1, TGFBRAP1, WNT11, HBEGF, EREG, CXCL10, NDRG3, WNT7A, THBS1, CLCF1, TGFB1, WNT10A, CXCL11, IL36G, TGFA, WNT3, IGF2, CXCL1, AREG, BMP2, FGFBP1, IL23A, CXCL6, WNT5A, NRG1, IL11, GDF11, CSF2, CXCL8, S100A9, TGFBI
Column: 41598_2022_4980_MOESM2_ESM.xlsx-List_of_over_expressed_inflamma-List_of_over_expressed_inflammatory_related_genes
Caption: The number of genes expressed differentially from miPSCs was found to be 4544 and 4**2**  Supplementary Information 2

Paper: PMC8854581
